Source: Rummagene, which extracts columns of genes from supplementary tables. Genes are given as human symbols even where the study used another organism, and not in the table's order.

Genes (1178): RMP64, MTIF3, PASK, NNT, GRIN2C, TREH, KRCC1, GMPR2, TAF8, BMP4, NUDT17, ITFG1, MTHFD1, PMM2, FSCN2, ACTR1B, NCK2, CLEC20A, SPATA9, MYH9, CEACAM1, CA7, INAFM2, SVEP1, UQCC2, CFAP184, CDKL1, DVL3, MPPE1, VEGFB, PFKM, PPARA, BRD3, DEDD, H1-7, MMP19, FAAP20, PLCE1, MYH11, USP50, KCNE2, BEGAIN, PPL, PLLP, SDAD1, ZNF175, POU5F1, CKLF, HPCA, GLRB, CD37, ZFPM2, RFTN1, TTC36, CEMIP, KMO, ELOA, MAZ, BAG2, EML5, DMTF1, TMEM150B, GPRC5D, CCAR2, UQCC5, ASIP, CC2D1B, CERS2, ZNF276, MED1, PIAS1, LYSMD4, MRPS25, ELK4, CNOT6, TSC2, ZNF324, GMPPB, PARVB, POLDIP2, MYH3, GLIPR1, EPN2, CREB3L4, YIPF2, CYFIP1, MMEL1, CYB5R2, MAP1B, TUBA1B, A2M, ODF2, BABAM2, CUX1, SVIL, MAL2, VRK2, MIER1, CDC14B, BAZ2B, PPDPF, DNAJC17, RAD9A, TSPAN31, IARS1, INSL3, EIF2S1, UFD1, SRPX2, SP1, KRT86, TPGS2, MRPL57, BCL2L2, WTAP, ZNF263, ACSBG1, ZNF227, LCA5L, CCDC7, GDA, BNIP3L, FAM227B, CCDC66, RARRES2, ASB14, GDF11, SCARA5, LOX, BAIAP2L1, AP3M1, BTD, CPSF4L, TMEM243, ALG12, DDN, ABLIM3, GNRH1, TTC7A, RELL2, PLCG1, SMTN, ANKRD6, EML2, CNTD1, C1orf167, FAN1, ST6GAL1, IL17RD, FGF2, FAM120AOS, AP2A1, NANS, GRIK1, ZSCAN5C, ATXN1, SETMAR, ALX4, RBBP4, PCCB, GPX3, NT5DC2, CLDN4, ANKRD13A, REPS2, TPO, SH3D19, GATC, GLRX2, LCTL, MYOT, UPK1A, ERMP1, SULF2, QTGAL, CIITA, ENTPD1, HYI, SPATA1, SMURF1, TBC1D10B, TOR1A, MAGEB17, CATSPERH, ZNF48, MDN1, ALDH6A1, SLC18A2, GRIN3A, PSCA, TSHZ2, COX11, LOC124900586, SNAI3, RPRML, IL1B, PDGFRL, INO80D, SPATA24, NKX6-2, SLC22A2, CCDC27, FYB2, RFC5, RO60, C10orf95, CCDC107, SLC39A1, NUDT22, TRAF7, USP39, MCM9, ITPRID2, GNPAT, DDHD2, MKI67, MTERF2, LY6K, RASGRF2, ITFG2, TUBB6, FANCD2OS, MPC2, WDR41, FANCI, ZDHHC12, NAA20, OPN1SW, BCL7C, MAP3K15, CBY1, SANBR, PHC3, TIAM2, CARM1, DOCK11, VTI1B, METTL3, MIEN1, TMCC1, TCHP, PUDP, ABLIM1, CCNK, ETFBKMT, MYT1L, SH3BP4, TMEM50B, QRFP, MKRN2, THAP3, FAM117A, CRYBG3, KRT18, SPATA31H1, PGPEP1L, ANKRD42, MEA1, ARHGAP1, PXN, THRA, REV1, SCAND1, LSMEM2, HOXD3, REV3L, DNAJC14, PCNT, DCLRE1C, STAB1, KMT2A, DHRS7B, NCBP2L, ECHDC2, IPPK, ENOSF1, CPAP, MYO5C, AMZ2, SCMH1, PLD4, DIS3, NOL7, SMCR8, C6orf136, BLTP1, TOP1MT, TRAPPC2, MTMR2, CYP3A5, ADARB1, GCC1, ASTE1, WDR73, NINJ2, ITPRIPL2, ERAP1, UBAP1, ARHGEF18, RASA4B, CFAP410, SLC13A4, UBALD2, SET, SMIM14, PKD2L2, LOC100533997, EEF1A2, NRDC, PCSK7, MYH10, TMEM213, MYH2, TGFB3, ZER1, IQCH, SH3KBP1, GPN1, AP4S1, MTNAP1, JMJD8, MRNIP, SMAGP, MRPS7, JAM3, FNDC10, TMEM238, TTC3, GPR137, IL17RB, HCN2, RPLP0, KLHL5, HEBP1, RBL2, ERP44, ASB18, SGCG, TEKTIP1, ESR2, SLC5A6, ARL13A, RC3H2, SNRNP35, ARL3, HIPK3, SLC12A5, DCAF10, TOM1L1, PCBD1, TLCD3A, GARNL3, IGFL2, ELP2, ZNF540, SLC35G2, BNIP3, TM6SF1, C1QL1, PRKCZ, PTMS, RPL19, DDX24, ZNF717, SLC35E4, NR2E3, PPP1R14B, ARSG, WDR86, MGAT3, CSGALNACT1, SIAH1, ABI2, ZNF850, PIGL, GSK3A, GYG1, DOK7, PTGER1, INCENP, MTERF4, ACOT13, PRELID1, RNF207, DNAJC9, E2F1, RIPOR2, DEF8, CMTM7, CINP, MKRN1, PRH1, ZNF155, CCNH, EIF4EBP1, GABPA, PAXIP1, CNNM2, DKK3, ABCA12, SMAD2, TIMM22, EPHX1, PGS1, KCNS3, HABP4, CACTIN, SUV39H2, CCNL1, BACE1, MAPKAPK2, ANXA9, OLFM1, CEP63, C22orf23, FBP2, PABPC1, ASPHD2, TRIM39, ARFGEF3, GHSR, PPIL2, SS18L2, MAGEC2, PHKG1, PDE7A, ZNF552, TAX1BP1, MAPK9, EIF3J, EHMT1, ATG16L2, FKBP6, CUL5, LIG3, TMEM165, LRRC34, DNHD1, HPCAL1, CDCA7L, NDUFB2, RER1, INTS8, PSMG4, SERTAD4, GPR78, ARHGAP42, SLC12A7, HLX, ACRV1, HAS3, ARHGEF33, PDXDC1, CPSF7, SOS1, CCDC175, COL12A1, PRELID2, MMS19, MFSD6, MTRFR, ZNF132, OR2T33, ARIH2, CNOT1, SYTL4, FRG2C, SERPINB11, ZFYVE16, WIPI1, PINK1, SDCCAG8, ZFHX3, PTMA, YPEL3, GCNT1, SPECC1, GFI1B, ANKRD55, CD160, CNPY2, GPR155, WWC3, ZC3H14, JTB, KDM1A, ZNF710, RNF213, EIF1, NCAPG, SHMT1, BBLN, H2BC6, COX15, SRRM5, RAB40A, MDM2, FCHSD1, MTMR10, CD53, UBAC1, STUB1, IL1A, DPP3, TYW1, FAM219B, CCNB2, TFAP4, DENND5A, ITGB1BP1, GINS3, CBR4, CNOT7, TMEM200B, MGST2, ERMAP, EPN1, HLA-F, BBS1, ORC4, BCL7A, FTL, MRAP, SATL1, TP53BP1, SIDT1, KRT23, ZBTB46, DNAH10, HMG20B, FEM1C, OR52W1, USF2, RAB15, ANKFY1, ANGPTL6, STK17A, STAG3, PPM1N, PATJ, SPDYE9, STAG1, STX8, MLANA, TMT1B, SLC3A1, DONSON, NEMF, SLC25A23, SCYL3, FLYWCH2, ARRB2, POLG, XRRA1, OST4, IRAK1BP1, EVI5L, ALG1, IAH1, CLDN22, APOBEC3C, MASP2, PDE8B, INCA1, ZACN, RPS24, BBIP1, ANKH, BAALC, PTPN14, RMND5B, MXD3, BARX1, POLGARF, C9orf152, SHARPIN, CATSPER3, SDR39U1, KCNK12, NODAL, CRYZ, CENPF, TLCD2, NUDT6, LRRC75A, YIF1B, NAA10, ZC3HAV1L, MTMR7, UTS2, SH2D7, TRPA1, LGR6, ACTA2, COG5, VIL1, MMRN2, C12orf75, AKTIP, RECQL, HDLBP, HAUS4, CSDC2, EYS, NDUFAF2, UBN1, CHD6, PRKDC, CACNA2D2, SPAG1, SPTBN1, PHYHIP, PNRC1, ZNF784, LIMD2, YWHAE, NUCKS1, SYCE2, SIK2, GJD3, CT45A10, LBX2, CENPN, FLG, MELTF, ATG7, CCDC150, GADD45GIP1, ATP6V1C2, CDHR2, AP3D1, AFG3L2, TDRKH, NDUFAF8, CLIC4, CPNE8, NELFCD, PARD6G, EVC, BAG1, CAPN7, RNH1, TEX10, PERM1, RTTN, TMC3, C2, PELI3, EIF2S3, ITGB3BP, GCC2, RBM4B, LIN9, CP, CMC1, TRABD2A, KLF2, H3-3B, TMEM97, PPID, KIAA1328, YEATS2, SEPTIN9, NDUFAF7, ZNF333, ACO2, HIP1, TTN, KCTD2, ZBTB44, NAPA, DGCR6L, NF1, ZNF124, GOLM1, COA4, TNRC6C, SLC9B1, CYP20A1, DNAH11, CCNYL1, ACOT8, SUPT7L, PEX10, CCDC191, RPSA, GHRL, HDGF, DST, HEXIM1, RIC1, RASGRP1, P2RX4, MINDY1, KIF1B, RPS2, C6orf89, PPP2R3A, SLA2, DUSP16, PITPNA, FIS1, SLC8A3, SLC38A10, GUK1, PAQR3, B3GAT2, RAVER2, GATB, GREB1L, ELF3, UTS2B, USP24, SRSF9, ERP29, AP4M1, NOSTRIN, SNF8, STRA6, FEN1, PECR, SLC27A5, GCFC2, KIF26B, CRBN, SYCP3, MTUS2, SUCLA2, AMN, XPR1, PLPP5, ORMDL2, FAM50A, ERC1, NOCT, EXOSC3, CNPY3, GNB1L, BID, LNX1, ZFAND1, PDPK1, SAMD14, MNS1, WAC, TSSK2, PCNX2, BCL2L11, PAPPA, LOXL1, CCNI, LNPEP, GRM3, PDAP1, NPB, ANKRD28, DOP1A, ITGA7, ICMT, ZEB1, SPTAN1, FMNL3, GNA13, PSMC1, TSR1, TMSB4X, DDB2, TOPORS, SPTBN2, SNRNP25, CACNA1D, EIF4EBP2, ATG10, ZSCAN29, COG8, MAP3K2, PUS10, KCNMB3, ARG2, KRTCAP3, CC2D2A, LIMCH1, NSD2, CTNS, PMFBP1, PLCD4, CEP57, MIA3, SPRYD4, RNF214, M6PR, FNDC8, GSDME, RAB7B, TAF10, DENND3, NPAS2, XRCC3, PHTF1, CWC27, EFCAB5, DVL1, FER1L6, TADA1, PRSS54, TMOD1, C11orf71, ITGA9, PMCH, ANKHD1-EIF4EBP3, KCNAB1, C11orf65, OAZ2, LDLRAD2, VPS35L, CENPO, SERINC4, MTMR4, APOOL, RPL3L, ADCY3, SLC4A5, NR1I3, PIGF, AHRR, CBX5, SPDYE17, NEB, CSTF3, NR1D1, E2F5, FAT2, MTBP, BMERB1, MYL5, NUBPL, PDCD6IP, ZNF517, CCNC, PCBD2, SPINDOC, GOLGA4, NUP88, CEP295, ASS1, HNRNPU, ELP4, FAHD1, RNF169, ANGPTL8, NEMP2, SLC25A19, DAP3, ZNF214, EIF4B, RSPH14, RHOQ, ILK, KIAA1549, ZCWPW2, CYP2R1, NTPCR, GRHL3, FZD6, CIT, OSMR, LRTOMT, FHOD3, ARL2BP, PTCD1, MYL6, CIZ1, TMEM44, NIT1, SSPN, ZNF140, IL18BP, CHERP, PDE4D, PTPMT1, IMPDH2, ATP2C2, HDGFL3, CLNS1A, NIBAN1, ZCRB1, TMEM39A, RABGEF1, SPDYE10, RAC1, PRMT2IP, AMZ1, ACKR4, CAPN3, NUDT1, SPTB, USP20, RNF11, MTREX, HLCS, FAM161B, LOC124902694, KDM8, C6orf62, PPP6R2, CASKIN1, TBCE, RBM7, MARF1, ANP32B, USP47, CLCC1, BRD4, PIK3IP1, NUCLEOLIN, VASH1, VPS11, FCGR1A, UTP23, IL24, MTA1, MEIOC, SPDYE3, IPO8, KMT2C, RPS23, RASA4, MT2A, FAR2, PARP8, ATP1A1, CASP6, SYN2, ZSWIM7, RNF32, MYO16, TWIST1, THAP10, CEP44, BCDIN3D, LTO1, KRT12, PRPS2, RAB1A, BARD1, PROX2, FOXH1, FYRD1, ITGA4, DEGS2, ZNF445, ABCB9, MFSD12, DNAH6, MARVELD3, RMDN1, NRDE2, NSD1, HBP1, CTBP2, AGGF1, DFFA, KCNV2, BCAS4, C19orf44, GNAT2, CAPN1, BCCIP, WDR59, PMEL, SPRTN, NECAB1, TPM4, BCAN, FAAP100, LRRC49, BRICD5, CAST, CLDN2, RIOX2, TMEM47, MLX, FBXO10, AHNAK2, MSMP, GPR55, CPSF6, TULP4, PGM3, PYROXD1, OLFML2B, PALD1, NPHP4, ZNF106, VCL, MEST, VPS4A, UTP20, ANGEL1, DEK, NDEL1, CFAP126, LOC122455342, RARRES1, EP400, KIF5A, C1QTNF7, SLC24A1, MACF1, ANKS1B, SBF2, SARNP, HMGN4, NHP2, AIMP2, NT5C2, MACROH2A1, CNNM4, TRIO, PRKRA, RNF24, SBSPON, ATL1, HADHA, ZNF696, PRG4, TPM2, INIP, RPL26, CTC1, BRD3OS, HIC1, LAMTOR2, CRB2, HIPK2, ACOT2, PIEZO2, RRAS, SELENOP, PSIP1, RMC1, SETD6, DRC4, POLR3H, SLC25A35, LCMT2, NSUN7, TSLIG1, AHNAK, ZSCAN21, PYURF, TRHR, ATN1, INTS11, ARF3, SYN1, ATP5MF-PTCD1, PLAC9, EEF2KMT, LPCAT3, VSIG10L2, EPHX4, ALX3, CABP7, YDJC, RFX6, ZNF397, CAMK2N1, RHOBTB3, STK24, BIRC5, ADCY7, SRA1, DLD, FEM1B, APC2, KLHDC4, NEK5, CAPN12, PTPRA, RAB3GAP2, RFXANK, ZNF337, SNAP23, LOC124906603, GMCL1, CCS, KMT2E, PRPF39, CTRL, FUZ, NIPBL, SAMD11, PRORP, FAM228B, DHRS4, DCAF1, GTF3A, MYCBP2, ARHGAP35, SSU72, RPS27A, ZNF30, ZNF385A, FTH1, RFFL, MIB1, RABL6, IL16, CTDSPL, TACR2, FARP1, JRK, SYNC, AGBL3, CEPT1, PRMT6, MGAT4B, BAHCC1, FZD4, SYNE2, FBXL20, PDHB, ADAM17, SCLT1, TUBGCP4, PRPF40B, PKMYT1, HMGN5, CALHM2, FBXO22, SORT1, LPP, CLMB, DMAC2L, IDI2, PTPRB, NCOA3, PCGF3, ENSA, DIMT1, CIBAR1, CMTM2, RHD, DRC2, YBX3, KCNG2, CISD3, DNAJC16, PCSK1, RPL12, BOD1, REEP1, LGALS8, CEP128, RIC3, KIAA1614, PIGB, RPL13A, KLHL2, BRD7, BRF1, PHF10, MCM8, NUF2, ZNF770, OXSM, ARRDC3, CDC42BPB, CHRNE, CRMP1, CXCR5, ARHGAP12, RELL1, BEST1, CTXN1, PSMB7, CCDC192
Column: 42003_2025_8097_MOESM3_ESM.xlsx-Table_S7-Unnamed_1

Genes (30): ICMT, MIA3, SPTBN1, KMT2C, ELK4, REPS2, MAPKAPK2, EP400, CHD6, NPAS2, FGF2, ANKRD42, PARD6G, PDE4D, WAC, SH3D19, RNF213, WWC3, LNPEP, CTBP2, ZEB1, PIAS1, BACE1, MKI67, ATXN1, NSD1, SBF2, PRMT6, PPL, HDGFL3
Column: 42003_2025_8097_MOESM3_ESM.xlsx-Table_S8-Supplementary_Table_8_The_overlap_of_mRNA_identified_by_PAS-seq_meRIP-seq_and_RIP-seq_Related_to_Figure_3K-O

Paper: PMC12041481 (part 5 of 5)
